Source: Rummagene, which extracts columns of genes from supplementary tables. Genes are given as human symbols even where the study used another organism, and not in the table's order.

Genes (113): TRAF4, PPIC, COL7A1, PCDHA11, PDGFC, ZNF282, SCAMP5, COL2A1, TFAP2C, COL5A2, FKBP4, TP53INP2, PLAG1, PCDHAC2, PCDHAC1, SESTD1, RAB30, RAPGEFL1, PCDHA10, COL1A2, EHD2, CFL2, FSTL1, PCDHA5, GOLGA7, RNF39, RLF, ADAMTS9, PCDHA1, IFI30, COL6A3, TRIB2, IREB2, FOXJ2, AKT3, ELOVL4, OXTR, MTMR4, NAV2, ADAMTS7, MFAP3, PCDHA13, PHC1, DGKD, ENTPD7, HIF3A, DNMT3B, SCHIP1, CX3CL1, PLXNA1, COL19A1, PCDHA2, PTEN, ABCB6, KCTD5, SLC16A7, PCDHA3, PPP1R3D, GLIS2, GNG12, LAMC1, PCDHA9, SVIL, EML5, EIF4E2, CAV2, COL3A1, GPR37, FEM1B, SLK, KCTD3, HBP1, COL4A5, PMP22, NASP, NAV3, COL15A1, BACE1, COL22A1, DGKH, PALM, CALM3, PCDHA4, BMF, NAV1, TLL1, PCDHA12, COL4A1, PCDHA8, DICER1, CCNT2, ZFP36L1, COL1A1, TP53INP1, MCL1, ETV6, TNFRSF1A, LPL, ZBTB5, SLC31A1, TFEB, MYBL2, COL5A3, PRKG1, LSM11, COL9A1, ELF2, SETDB1, E2F7, SPARC, PCDHA6, HAS3, PCDHA7
Column: 41419_2019_1437_MOESM5_ESM.docx-0-Gene_Name
Caption: PicTar20. miRNAs (114) were found in the intersection part (Fig. 3a and Supplementary Tab. **S3**)  Supplementary Table S3

Genes (8): FOS, JUN, KMT5C, CCN2, DUSP6, GAPDH, FOSB, EGR1
Column: 41419_2019_1437_MOESM3_ESM.docx-0-Gene_Name
Caption: to the manufacturer’s protocol. The sequences of the primers were listed in Supplementary Tab. **S1**  Supplementary Table S1

Paper: PMC6385178
